Paper: PMC11267502
Source: Rummagene, which extracts columns of genes from supplementary tables. Genes are given as human symbols even where the study used another organism, and not in the table's order.

Column: or-52-03-08775.nxml-Table_I-Gene; Supplementary_Data.pdf-0-Unnamed_1; Supplementary_Data.pdf-1-PTCH1; Supplementary_Data.pdf-2-PTCH2; Supplementary_Data.pdf-3-SHH; and 3 more
Genes (8): GLI1, GLI2, GLI3, PTCH1, PTCH2, SHH, SMO, SUFU

Column: Supplementary_Data.pdf-13-Unnamed_0
Genes (5): GLI1, PTCH1, PTCH2, SHH, SMO
